Paper: PMC13678014
Source: Rummagene, which extracts columns of genes from supplementary tables. Genes are given as human symbols even where the study used another organism, and not in the table's order.

Column: mmc10.pdf-0-ERK1-positive_interactors
Genes (19): AGER, CCL5, CDC42EP2, CRIP1, DDIT3, DDIT4, DUSP10, FAIM, HLA-DRB1, MAPK9, NANOS3, RAC1, SAA1, SFPQ, SIVA1, STK4, TIMM50, TIMP3, TNFSF11

Column: mmc11.xlsx-Feuil1-Unnamed_0
Genes (902): ABHD12, ABLIM1, ABO, ACAA2, ACKR3, ACP5, ACVR1, ADA, ADAM17, ADAMTS12, ADCYAP1, ADIPOQ, ADORA1, ADORA2A, ADORA2B, ADRB3, AEN, AGER, AGL, AGT, AGTR1, AHCY, AHNAK, AHSG, AIF1, AIFM1, AKT1, ALOX15, ALOX5, AMPH, ANKRD2, ANO6, ANXA1, ANXA5, AOAH, APBB1, APCS, APOA1, APOA2, APOD, APP, APPL1, APPL2, ARHGAP26, ARHGEF2, ARIH2, ARL6IP5, ARRB1, ARRB2, ASAH2, ASB2, ASB4, ASB6, ASF1A, ASS1, ATF2, ATF4, ATG2B, ATM, ATP5IF1, ATP6V1G1, AVP, AZU1, B4GALT1, BAD, BAG5, BAK1, BANP, BAP1, BCAP31, BCL10, BCL2L1, BCL2L10, BCL2L11, BCL2L12, BCL2L14, BCL2L2, BCL6, BCL7C, BDNF, BEX3, BIK, BIRC2, BLVRA, BMAL2, BMF, BMP4, BMP5, BMPR1B, BNIP3, BNIP3L, BRAF, BRCA1, BRD4, BST1, BTF3, BTK, BZW2, C1QA, C1QTNF3, C5AR1, CACNG2, CALD1, CAPN1, CAPN2, CASP1, CASP2, CASP3, CASP5, CASP8, CAV1, CCAR2, CCDC6, CCK, CCL3, CCL5, CCNC, CCR2, CCR6, CD19, CD200, CD200R1, CD27, CD28, CD36, CD44, CD68, CD70, CD74, CD96, CDC25C, CDC42EP2, CDCA5, CDCA7, CDH5, CDIP1, CDK1, CDK2, CDK7, CDKN1A, CDKN1B, CDKN2D, CDX2, CEP55, CFAP97, CFLAR, CHCHD10, CHIA, CHID1, CHRFAM7A, CHRNA7, CIDEB, CLEC7A, CLOCK, CLU, CMA1, CNOT4, CNTF, COA8, COL2A1, COPS6, CREB1, CREB3, CREB3L1, CRH, CRIP1, CRP, CRY1, CRYAB, CSF2, CSNK2A1, CSNK2A2, CSRP3, CTH, CTNNA1, CTNNBIP1, CTTN, CUEDC2, CUL1, CUL2, CX3CL1, CXCL13, CYP19A1, DAB2IP, DAGLB, DAXX, DAZ3, DAZ4, DBH, DDHD1, DDI1, DDIAS, DDIT3, DDIT4, DDX21, DDX47, DEDD, DEDD2, DELE1, DIABLO, DMC1, DMTN, DNAJA1, DNAJC10, DNAJC30, DNM1L, DUOXA1, DUOXA2, DUSP10, DUSP16, DUSP23, DUSP3, DUSP4, DUSP6, DUSP7, DYNC1I2, DYNC1LI1, DYRK2, E2F2, EDA2R, EDNRB, EGR2, EGR3, EIF2AK2, EIF4ENIF1, ELANE, ELF5, ELK1, ELK3, ELK4, ELL3, EPHB6, EPO, EPS8, ERBB3, ERG, ERO1A, ERP29, ESR1, ESR2, ETS1, ETV6, ETV7, EXOC7, EYA1, EYA2, EYA3, F12, F3, F8, FABP4, FADD, FAIM, FAIM2, FAM13C, FAM170A, FANCD2, FAS, FASLG, FASN, FAXC, FBXO4, FBXW7, FCER1G, FCGR2B, FECH, FFAR2, FFAR3, FFAR4, FGA, FGB, FGF10, FGFR2, FGG, FHIT, FHL3, FIGNL1, FIS1, FLAD1, FNDC4, FOS, FOXM1, FOXO3, FOXP1, FOXP3, FPR2, FUT7, FXN, FYN, G0S2, GAB1, GAB2, GABARAP, GABRR1, GATA1, GATA2, GBA1, GBP5, GCLC, GCLM, GDNF, GGCT, GGT1, GHRL, GHSR, GJA1, GLMP, GLRA3, GMFB, GNAI2, GNAI3, GORASP1, GORASP2, GPR17, GPRC5B, GPS2, GPSM3, GPX1, GPX4, GRB2, GRINA, GRK2, GRN, GSDME, GSKIP, H2BC12, H2BC12L, H2BC15, H3-3B, H3C1, H3C10, H3C11, H3C2, H3C3, H3C7, H3C8, HACL2, HBE1, HCK, HDAC1, HDAC6, HDGF, HDGFL2, HECTD3, HELLS, HERPUD1, HEY2, HFE, HGF, HIF1A, HIGD1A, HINT1, HIP1R, HLA-DRB1, HLA-E, HLF, HMGB1, HMGB2, HMMR, HMOX1, HNRNPA1, HNRNPH1, HOXA1, HRAS, HSF1, HSP90AA1, HSPA1A, HSPB8, HTATIP2, HYOU1, ICAM1, ICAM2, IER3, IFI16, IFI27, IFI6, IFNAR1, IFNB1, IFNG, IKBKE, IL10, IL12A, IL13, IL15, IL16, IL17A, IL17B, IL17F, IL17RC, IL18, IL1A, IL1R2, IL1RN, IL2, IL20, IL20RA, IL20RB, IL22RA2, IL23A, IL25, IL2RB, IL31RA, IL33, IL33R, IL36A, IL36G, IL36R, IL36RN, IL37, IL38, IL4, IL5RA, IL6R, IL7, ILKAP, INCA1, ING2, ING5, INHBA, INS, IQCN, IRF3, IRS1, ITGA6, ITGB2, ITM2C, JAM3, JMY, JUNB, KARS1, KATNB1, KCND2, KHDRBS2, KLC1, KLHL6, KLKB1, KPNA6, KRT1, KRT18, KRT8, KSR2, LACC1, LAMP1, LAMTOR3, LARP1, LAT, LAX1, LBP, LCN2, LEP, LEPROTL1, LGALS12, LGALS3, LGALS9, LIN28A, LMNA, LPL, LRRC19, LTA, LTBR, LYAR, LYN, MAEL, MAFG, MAL, MAP2K5, MAPK13, MAPK14, MAPK8, MAPK8IP1, MAPK8IP2, MAPK9, MAPKAPK2, MAPKAPK5, MAPT, MAS1, MAZ, MBL2, MBP, MCL1, MCPH1, MCRIP1, MCTS1, MDK, MED1, MED6, METTL21C, MFF, MGLL, MGST2, MIF, MITF, MKNK2, MLH1, MLLT11, MMP10, MMP26, MMP3, MMP9, MOAP1, MSH2, MSX2, MUC1, MVK, MYB, MYD88, MYLK3, MZF1, NAMPT, NANOG, NANOS3, NCF1, NCF2, NCK1, NCK2, NCKIPSD, NDE1, NDEL1, NDUFA13, NDUFS3, NEFL, NEFM, NEK2, NELFA, NEUROD1, NFATC1, NFE2L1, NFE2L2, NFKB1, NFKBIA, NGF, NHERF1, NLRP10, NLRP12, NLRX1, NME5, NMT1, NOC2L, NONO, NOX1, NOX5, NPFF, NPPA, NR1D2, NR1H3, NR1H4, NR2C2, NR3C1, NR4A1, NR5A1, NRP1, NT5C1A, NT5E, NTNG1, NTRK3, NUDT16L1, NUP50, NUPR1, OGG1, OPA1, OPRM1, OR51E1, OSM, OTULIN, P2RX1, P4HB, PAK1, PAK5, PAM16, PAPSS2, PBK, PCGF2, PCLO, PCNA, PCYT1A, PDCD10, PDCD5, PDCL3, PDE4D, PDE6G, PDIA3, PDK1, PDPK1, PDXDC1, PEA15, PELI1, PELI3, PER1, PF4, PGK1, PGLYRP1, PHIP, PHLDA3, PHLDB1, PIAS4, PIH1D1, PIK3AP1, PIK3R1, PIKFYVE, PKM, PLA2G2D, PLA2G7, PLAT, PLAUR, PLCB1, PLD3, PLD4, PLEKHF1, PLSCR1, PMAIP1, PMF1, PML, PNMA1, POLB, POU2F1, PPARA, PPARD, PPARG, PPIA, PPP1CA, PPP1R13B, PPP1R15A, PPP2R1A, PPP2R5C, PPP3CC, PRDX2, PRDX6, PRELID1, PRKCA, PRKN, PROC, PRODH, PRRC1, PSMA1, PSMB4, PSMD10, PSME3, PTGER3, PTGER4, PTGES, PTGIS, PTH, PTPN11, PTPN12, PTPN2, PTPN6, PTPRE, PTPRR, PTTG1, PYCARD, RAB4A, RAB5A, RAB7B, RABGEF1, RAC1, RACK1, RAMAC, RARA, RARG, RASGRP2, RBCK1, RBM17, RBMX, RBPJ, RBPMS, RCAN1, REG3A, REG3G, RELA, RELL1, REN, RET, RFFL, RHBDD3, RHOA, RHOT2, RICTOR, RIPK3, RNF113A, RNF141, RNF183, RNF41, RPA4, RPL11, RPL26, RPS19, RPS27L, RPS3, RPS6, RPS6KA1, RPS6KA3, RPS6KA4, RPS6KA5, RPS6KB1, RPS7, RPSA, RPTOR, RRM2B, RRN3, RSPH3, RTL10, RTN4, RUNX1, S100A8, S100A9, SAA1, SAA2, SAA4, SAFB2, SARNP, SCAMP1, SCG2, SCGB1A1, SCNN1B, SCNN1G, SCOC, SELE, SEMA7A, SERPINA3, SERPINC1, SERPINF1, SETD6, SFN, SFPQ, SFRP1, SFRP2, SGK1, SH2B1, SH2D3C, SH3GLB1, SHARPIN, SHC1, SHISA5, SHPK, SIAH1, SIGLEC10, SIVA1, SLAMF8, SLC25A5, SLC35F6, SLC7A2, SLC9A1, SLX9, SMAD1, SMAD2, SMAD3, SMAD4, SMARCAD1, SMIM8, SMPDL3B, SMYD3, SNAI1, SNAP23, SNCA, SNCG, SNIP1, SNW1, SNX4, SOCS3, SOD1, SOD2, SOHLH1, SORBS3, SOX10, SOX2, SP100, SPAST, SPATA2, SPHK1, SPN, SREBF1, SRPX, SSBP3, SSX1, ST3GAL2, STAP1, STAR, STAT1, STAT3, STAT5A, STAT5B, STING1, STK10, STK11, STK16, STK25, STK4, STMN1, STMN2, STMN3, STRADB, STX4, SUCNR1, SULT4A1, SUPT5H, SUPV3L1, SYN3, SYT11, TAC1, TACR1, TAFA3, TAGLN2, TAL2, TBC1D23, TBCC, TCF7L2, TEAD2, TFAP4, TFCP2, TFDP2, TFEB, TFPI, TFR2, TGM2, TGS1, TH, THAP2, THAP8, THRB, TICAM1, TIMM50, TIMP3, TIPE2, TLR2, TLR3, TLR7, TMBIM1, TMEM102, TMEM115, TMEM120A, TMEM14A, TMEM161A, TMOD4, TNF, TNFAIP3, TNFAIP6, TNFRSF10A, TNFRSF10B, TNFRSF10C, TNFRSF1A, TNFRSF1B, TNFSF11, TNFSF12, TNFSF4, TNIP1, TOB1, TOX2, TP53, TP63, TPD52L1, TPPP, TPX2, TRAF2, TRAFD1, TRAP1, TREM1, TREX1, TRIAP1, TRIB1, TRIB3, TRIM10, TRIM32, TRIM39, TRIM55, TRPS1, TRPV3, TSC22D3, TSEN2, TXNDC12, TXNDC15, TYROBP, UBE2K, UBE2S, UNKL, USP18, USP28, USP47, VAV1, VCAM1, VDAC2, VPS35, WDR83, WNT4, WNT5A, WWOX, XCL1, XPA, XRN2, YWHAB, YWHAG, YWHAQ, ZBP1, ZC3H12A, ZC3HC1, ZFYVE26, ZMYND11, ZNF281, ZNF704, ZNF76, ZSCAN5A, ZSWIM2, ZYX

Column: mmc12.xlsx-Feuil1-Unnamed_0
Genes (817): ABHD12, ABLIM1, ACAA2, ACKR3, ACP5, ACVR1, ADA, ADAM17, ADAMTS12, ADCYAP1, ADIPOQ, ADORA1, ADORA2A, ADORA2B, AEN, AGER, AGT, AGTR1, AHCY, AHNAK, AHNAK2, AHSG, AIF1, AIFM1, AKT1, ALOX15, ALOX5, ALOX5AP, AMPH, ANKRD2, ANO6, ANXA1, AOAH, APBB1, APCS, APOA1, APOA2, APOD, APP, APPL1, APPL2, ARHGAP26, ARHGEF2, ARL6IP5, ARRB1, ARRB2, ASAH2, ASB2, ASS1, ATF2, ATF4, ATG2B, ATM, ATP5IF1, AVP, AZU1, B4GALT1, BAD, BAG5, BAG6, BAK1, BANP, BAP1, BCAP31, BCL10, BCL2L1, BCL2L10, BCL2L11, BCL2L12, BCL2L14, BCL2L2, BCL6, BCL6B, BCL7C, BDNF, BEX3, BIK, BIRC2, BLVRA, BMF, BMP4, BMP5, BMPR1B, BNIP3, BNIP3L, BRAF, BRCA1, BRD4, BST1, BTK, C1QA, C1QTNF3, C5AR1, CACNG2, CALD1, CAPN1, CAPN2, CASP1, CASP2, CASP3, CASP5, CASP8, CAV1, CCAR2, CCDC6, CCK, CCL3, CCL5, CCR2, CCR6, CD19, CD200, CD200R1, CD27, CD28, CD36, CD44, CD6, CD68, CD70, CD74, CD96, CDC25C, CDC42EP2, CDCA5, CDH5, CDIP1, CDK1, CDK2, CDKN1A, CDKN1B, CDKN2D, CDX2, CEP55, CFLAR, CHCHD10, CHIA, CHID1, CHRNA7, CIDEB, CLEC7A, CLOCK, CLU, CMA1, CNOT4, CNTF, COA8, COL2A1, COPS6, CREB1, CREB3, CREB3L1, CRH, CRIP1, CRP, CRY1, CRYAB, CSF2, CSNK2A1, CSNK2A2, CTH, CTNNA1, CTNNBIP1, CTTN, CUEDC2, CUL1, CUL2, CUL3, CUL5, CX3CL1, CXCL13, CYP19A1, DAB2IP, DAGLB, DAPK1, DAXX, DBH, DDHD1, DDIAS, DDIT3, DDIT4, DDX47, DEDD, DEDD2, DELE1, DIABLO, DLGAP5, DMTN, DNAJA1, DNAJC10, DNAJC30, DNM1L, DUOXA1, DUOXA2, DUSP10, DUSP16, DUSP3, DUSP4, DUSP6, DUSP7, DYNC1I2, DYNC1LI1, DYRK2, E2F2, EDA2R, EDNRB, EIF2AK2, EIF4ENIF1, ELANE, ELK3, ELK4, ELL3, EPHB6, EPO, EPS8, ERBB3, ERG, ERO1A, ERP29, ESR1, ESR2, ETS1, ETV6, EXOC7, EYA1, EYA2, EYA3, F12, F2R, F3, F8, FABP4, FADD, FAIM, FAIM2, FANCD2, FAS, FASLG, FBXO4, FBXW7, FCER1G, FCGR2B, FFAR2, FFAR3, FFAR4, FGA, FGB, FGF10, FGFR2, FGG, FHIT, FHL3, FIGNL1, FIS1, FNDC4, FOS, FOXM1, FOXO3, FOXP1, FOXP3, FPR2, FRS2, FUT7, FXN, FYN, G0S2, GAB1, GAB2, GABARAP, GABRR1, GATA1, GATA2, GBA1, GBP5, GCLC, GCLM, GDNF, GGCT, GGT1, GHRL, GHSR, GJA1, GMFB, GNAI2, GNAI3, GORASP1, GORASP2, GPR17, GPRC5B, GPS2, GPSM3, GPX1, GPX4, GRB2, GRINA, GRK2, GRN, GSDME, GSKIP, H3-3B, H3C1, H3C10, H3C11, H3C2, H3C3, H3C7, H3C8, HCK, HDAC1, HDAC6, HECTD3, HELLS, HERPUD1, HFE, HGF, HIF1A, HIGD1A, HINT1, HIP1R, HLA-DRB1, HLA-E, HMGB1, HMGB2, HMMR, HMOX1, HNRNPH1, HRAS, HSF1, HSP90AA1, HSPA1A, HSPB8, HSPD1, HYOU1, ICAM1, IDO1, IER3, IFI16, IFI27, IFI6, IFNAR1, IFNB1, IFNG, IFNGR1, IKBKE, IL10, IL12A, IL13, IL15, IL16, IL17A, IL17B, IL17F, IL17RC, IL18, IL1A, IL1R2, IL1RN, IL2, IL20, IL20RA, IL20RB, IL22RA2, IL23A, IL25, IL2RB, IL31RA, IL33, IL33R, IL36A, IL36G, IL36R, IL36RN, IL37, IL38, IL4, IL5RA, IL6R, IL7, ILKAP, INCA1, ING2, ING5, INHBA, INS, IRF3, IRS1, ITGA6, ITGB2, ITM2C, JAM3, JMY, JUNB, KARS1, KCND2, KHDRBS2, KLC1, KLKB1, KPNA6, KRT1, KRT18, KRT8, KSR2, LACC1, LAMP1, LAMTOR3, LARP1, LAT, LBP, LCN2, LEP, LGALS12, LGALS3, LGALS9, LMNA, LPL, LRRC19, LTA, LTBR, LYN, MAEL, MAFG, MAL, MAP2K5, MAPK13, MAPK14, MAPK8, MAPK8IP1, MAPK8IP2, MAPK9, MAPKAPK2, MAPKAPK5, MAPT, MAS1, MAZ, MBL2, MBP, MCL1, MCPH1, MCRIP1, MCTS1, MDK, MED1, METTL21C, MFF, MGLL, MGST2, MIF, MITF, MKNK2, MLH1, MLLT11, MMP26, MMP3, MMP9, MOAP1, MSH2, MUC1, MVK, MYB, MYD88, MYLK3, MZF1, NAMPT, NANOG, NANOS3, NCF1, NCF2, NCK1, NCK2, NCKIPSD, NCOA3, NDE1, NDEL1, NDUFA13, NDUFS3, NEFL, NEFM, NEK2, NELFA, NEUROD1, NFATC1, NFE2L1, NFE2L2, NFKB1, NFKBIA, NGF, NHERF1, NLRP10, NLRP12, NLRX1, NME5, NMT1, NOC2L, NONO, NOX1, NOX5, NPFF, NPPA, NR1D2, NR1H3, NR1H4, NR2C2, NR3C1, NR4A1, NR5A1, NRP1, NT5E, NTRK3, NUP50, NUPR1, OGG1, OPA1, OPRM1, OSM, OTULIN, P2RX1, P4HB, PAK1, PAK5, PAM16, PAPSS2, PBK, PCGF2, PCLO, PCYT1A, PDCD10, PDCD5, PDE4D, PDE6G, PDIA3, PDK1, PDPK1, PDXDC1, PEA15, PELI3, PER1, PF4, PGK1, PGLYRP1, PHIP, PHLDA3, PHLDB1, PIAS4, PIH1D1, PIK3AP1, PIK3R1, PKM, PLA2G2D, PLA2G7, PLAT, PLAUR, PLCB1, PLD3, PLD4, PLEKHF1, PLSCR1, PMAIP1, PML, PNMA1, POLB, POU5F1, PPARA, PPARD, PPARG, PPIA, PPP1CA, PPP1R13B, PPP1R15A, PPP2R1A, PPP2R5C, PPP3CC, PRDX2, PRDX6, PRELID1, PRKCA, PRKN, PRKRA, PROC, PRODH, PSMA1, PSMB4, PSMD10, PSME3, PTGER3, PTGER4, PTGES, PTGIS, PTGS2, PTH, PTPN11, PTPN12, PTPN2, PTPN6, PTPRE, PTPRR, PTTG1, PYCARD, RAB4A, RAB5A, RABGEF1, RAC1, RACK1, RAMAC, RARA, RARG, RASGRP2, RBCK1, RBM17, RBPJ, RBPMS, RCAN1, REG3A, REG3G, RELA, RELL1, RET, RFFL, RHBDD3, RHOA, RHOT2, RICTOR, RIPK3, RNF183, RNF41, RPL11, RPL26, RPS19, RPS27L, RPS3, RPS6KA1, RPS6KA3, RPS6KA4, RPS6KA5, RPS6KB1, RPS7, RPTOR, RRM2B, RRN3, RSPH3, RTL10, RTN4, RUNX1, S100A8, S100A9, SAA1, SAA2, SAA4, SAFB2, SCG2, SCGB1A1, SCNN1B, SCNN1G, SELE, SEMA7A, SERPINA3, SERPINC1, SERPINF1, SETD6, SFN, SFPQ, SFRP1, SFRP2, SGK1, SH2B1, SH2D3C, SH3GLB1, SHARPIN, SHC1, SHISA5, SHPK, SIAH1, SIGLEC10, SIVA1, SLAMF8, SLC25A5, SLC35F6, SLC7A2, SLC9A1, SLX9, SMAD1, SMAD2, SMAD3, SMAD4, SMARCAD1, SMPDL3B, SNAI1, SNAP23, SNCA, SNCG, SNW1, SNX4, SOCS3, SOCS5, SOD1, SOD2, SORBS3, SOX10, SOX2, SP100, SPAST, SPATA2, SPHK1, SPN, SREBF1, SRPX, SSBP3, STAP1, STAR, STAT1, STAT3, STAT5A, STAT5B, STING1, STK10, STK11, STK25, STK4, STMN1, STMN2, STMN3, STRADB, STX4, SUCNR1, SULT4A1, SUPT5H, SUPV3L1, SYK, SYN3, SYT11, TAC1, TACR1, TAFA3, TAGLN2, TAL2, TBC1D23, TCF7L2, TFAP4, TFCP2, TFDP2, TFEB, TFPI, TFR2, TGM2, TGS1, TH, THRB, TICAM1, TIMM50, TIMP3, TIPE2, TLR2, TLR3, TLR6, TLR7, TLR8, TMBIM1, TMEM102, TMEM14A, TMEM161A, TNF, TNFAIP3, TNFAIP6, TNFRSF10A, TNFRSF10B, TNFRSF10C, TNFRSF1A, TNFRSF1B, TNFSF11, TNFSF12, TNFSF4, TNIP1, TOB1, TP53, TP63, TPD52L1, TPPP, TPT1, TPX2, TRAF2, TRAP1, TREM1, TREX1, TRIAP1, TRIB3, TRIM32, TRIM39, TRIM55, TRPS1, TRPV3, TTK, TXNDC12, TYROBP, UBE2K, UGT1A1, USP18, USP28, USP47, VAV1, VCAM1, VDAC2, VPS35, WDR83, WNT4, WNT5A, WWOX, XCL1, XPA, XRN2, YWHAB, YWHAG, YWHAQ, ZBP1, ZC3H12A, ZC3HC1, ZMYND11, ZSWIM2, ZYX

Column: mmc13.xlsx-ERK_vs_VN-Unnamed_0; mmc16.xlsx-Feuil1-Unnamed_0; mmc18.xlsx-Feuil1-Unnamed_0
Genes (516): ABHD12, ABLIM1, ACAA2, ADA, ADAM17, ADAMTS12, AEN, AGER, AHCY, AHNAK, AHNAK2, AIF1, AKT1, AMPH, ANKRD2, ANXA1, APOD, APP, APPL1, APPL2, ARHGEF2, ARRB1, ARRB2, ASS1, ATF2, AZU1, B4GALT1, BAD, BAG5, BAK1, BANP, BAP1, BCL10, BCL2L1, BCL2L11, BCL2L12, BCL2L14, BCL2L2, BCL6B, BCL7C, BDNF, BEX3, BIK, BIRC2, BLVRA, BMF, BNIP3, BNIP3L, BST1, BTK, C1QA, C1QTNF3, CACNG2, CALD1, CASP1, CASP2, CASP3, CASP5, CAV1, CCAR2, CCDC6, CCK, CCL3, CCL5, CD27, CD70, CD74, CDC25C, CDC42EP2, CDCA5, CDIP1, CDK1, CDK2, CDKN1A, CDKN1B, CDKN2D, CDX2, CEP55, CFLAR, CHCHD10, CHIA, CHRNA7, CIDEB, CLEC7A, CLU, CMA1, CNOT4, CNTF, COA8, COL2A1, COPS6, CREB1, CREB3, CREB3L1, CRH, CRIP1, CRY1, CRYAB, CSF2, CSNK2A1, CSNK2A2, CTH, CTNNBIP1, CTTN, CUEDC2, CXCL13, CYP19A1, DAXX, DDIT3, DDIT4, DDX47, DEDD2, DMTN, DNAJA1, DNAJC30, DNM1L, DUSP10, DUSP16, DUSP3, DUSP4, DUSP6, DUSP7, DYNC1I2, DYNC1LI1, E2F2, ELANE, ELK3, ELK4, ELL3, ERG, ERP29, ESR1, ETS1, ETV6, EXOC7, EYA2, F12, F3, F8, FABP4, FADD, FAIM, FAIM2, FANCD2, FASLG, FBXO4, FCER1G, FFAR3, FGF10, FGG, FHIT, FHL3, FIS1, FOS, FOXM1, FOXO3, FOXP1, FOXP3, FUT7, FXN, FYN, G0S2, GAB2, GABARAP, GATA1, GATA2, GBA1, GBP5, GCLM, GDNF, GGCT, GGT1, GHRL, GHSR, GMFB, GNAI2, GNAI3, GORASP1, GORASP2, GPS2, GPSM3, GPX1, GPX4, GRB2, GRINA, GRN, GSDME, GSKIP, H3-3B, H3C1, H3C10, H3C11, H3C2, H3C3, H3C7, H3C8, HCK, HDAC6, HECTD3, HELLS, HGF, HIP1R, HLA-DRB1, HMGB1, HMGB2, HMOX1, HNRNPH1, HSF1, HSP90AA1, HSPA1A, HSPB8, IFI27, IFNB1, IKBKE, IL10, IL12A, IL16, IL17A, IL17B, IL18, IL1RN, IL23A, IL25, IL33, IL36A, IL36G, IL36RN, IL37, IL38, IL4, IL6R, ILKAP, IRF3, ITM2C, JAM3, JUNB, KHDRBS2, KLC1, KPNA6, KRT18, KRT8, KSR2, LAMP1, LAMTOR3, LBP, LCN2, LEP, LGALS12, LGALS3, LGALS9, LMNA, LPL, LTA, LYN, MAFG, MAL, MAP2K5, MAPK13, MAPK14, MAPK8IP1, MAPK8IP2, MAPK9, MAPKAPK2, MAPKAPK5, MAPT, MAS1, MAZ, MBL2, MBP, MCPH1, MCRIP1, MDK, MED1, METTL21C, MFF, MGLL, MIF, MKNK2, MLLT11, MOAP1, MVK, MYD88, NANOG, NANOS3, NCF1, NCF2, NCK2, NCKIPSD, NDE1, NDEL1, NDUFA13, NDUFS3, NEFL, NELFA, NEUROD1, NFE2L2, NFKB1, NFKBIA, NGF, NHERF1, NLRX1, NME5, NMT1, NOC2L, NONO, NPFF, NPPA, NR1H3, NR2C2, NR3C1, NR4A1, NR5A1, NUP50, NUPR1, P2RX1, PAK5, PAM16, PAPSS2, PBK, PCGF2, PCLO, PCYT1A, PDCD10, PDCD5, PDE4D, PDE6G, PDPK1, PDXDC1, PEA15, PELI3, PER1, PF4, PGK1, PGLYRP1, PHLDA3, PHLDB1, PIH1D1, PIK3R1, PLA2G2D, PLAUR, PLD3, PLD4, PLEKHF1, PLSCR1, PMAIP1, PNMA1, POLB, POU5F1, PPARA, PPARD, PPIA, PPP1CA, PPP2R1A, PRDX2, PRDX6, PRELID1, PRKCA, PRODH, PSMA1, PSMB4, PSMD10, PSME3, PTGIS, PTH, PTPN11, PTPN6, PTPRR, PTTG1, PYCARD, RAB4A, RABGEF1, RAC1, RACK1, RAMAC, RARA, RARG, RASGRP2, RBM17, RBPMS, RCAN1, REG3A, REG3G, RELA, RFFL, RHBDD3, RHOA, RHOT2, RICTOR, RIPK3, RNF183, RNF41, RPL11, RPL26, RPS19, RPS27L, RPS3, RPS6KA3, RPS6KA4, RPS6KA5, RPS6KB1, RPTOR, RRM2B, RSPH3, RTL10, RTN4, RUNX1, S100A8, S100A9, SAA1, SAFB2, SCGB1A1, SERPINA3, SERPINF1, SETD6, SFN, SFPQ, SFRP1, SFRP2, SH2B1, SH3GLB1, SHARPIN, SHC1, SHPK, SIVA1, SLAMF8, SLC35F6, SLX9, SMAD1, SMAD2, SMAD3, SMAD4, SMPDL3B, SNAI1, SNCA, SNCG, SNW1, SNX4, SOCS3, SOD1, SOD2, SORBS3, SOX10, SOX2, SP100, SPATA2, SPHK1, STAP1, STAR, STAT3, STAT5B, STING1, STK11, STK25, STK4, STMN1, STMN2, STMN3, STRADB, STX4, SUCNR1, SULT4A1, TAFA3, TAGLN2, TAL2, TFAP4, TFCP2, TFDP2, TFEB, TGM2, TGS1, TH, THRB, TICAM1, TIMM50, TIMP3, TIPE2, TMBIM1, TMEM102, TNF, TNFAIP3, TNFRSF10C, TNFSF11, TNFSF12, TNFSF4, TP53, TPD52L1, TPPP, TPX2, TRAF2, TRAP1, TREX1, TRIAP1, TRIB3, TRIM32, TRIM39, TRIM55, TXNDC12, TYROBP, UBE2K, USP18, USP47, VDAC2, VPS35, WDR83, WNT5A, WWOX, XCL1, XPA, XRN2, YWHAB, YWHAG, YWHAQ, ZBP1, ZC3H12A, ZC3HC1, ZYX

Column: mmc14.xlsx-Feuil2-Unnamed_0; mmc19.xlsx-Feuil1-Unnamed_0; mmc20.xlsx-Feuil1-Unnamed_0
Genes (26): AGER, ATF2, CCL5, CDC42EP2, CRIP1, DDIT3, DDIT4, DUSP10, DUSP4, ETS1, FAIM, HDAC6, HLA-DRB1, MAPK9, MAPKAPK2, NANOS3, PTPRR, RAC1, SAA1, SFPQ, SIVA1, STK4, TIMM50, TIMP3, TNFSF11, TPD52L1

Column: mmc17.xlsx-Feuil3-Unnamed_0
Genes (28): BAK1, BANP, BNIP3, CACNG2, CCL3, CMA1, COA8, CREB3L1, CYP19A1, ELANE, FOXP1, G0S2, GGT1, GHRL, GPX4, H3C10, HGF, IFNB1, IL23A, MDK, NME5, PF4, PHLDB1, RNF183, TGS1, TNFSF4, TXNDC12, TYROBP
